Gene lists read by software from the paper's tables and supplementary files (Rummagene). Names were converted to human gene symbols, whatever the organism studied; row order is not kept.

Genes (22): ATF2, GTF3C4, NCOA2, KAT8, EP300, KAT2A, BLOC1S1, NCOA3, KAT7, KAT6B, ATAT1, CLOCK, KAT6A, KAT5, KAT2B, NCOA1, NAA60, SIRT5, TAF1, ELP3, CREBBP, HAT1
Column: mmc2.xlsx-Table_S1-Unnamed_1
Caption: with higher knockdown efficiency in K562-expressing dCas9-KRAB (Krüppel-associated box) cells to evaluate histone malonylation (**Table S1**)  Table S1. gRNA sequences and knockdown efficiencies, related to Figures 2 and STAR Methods

Paper: PMC9985052
